Paper: PMC13360882
Gene lists read by software from the paper's tables and supplementary files (Rummagene). Names were converted to human gene symbols, whatever the organism studied; row order is not kept.

Column: 13073_2026_1704_MOESM1_ESM.xlsx-Table_S3-Table_S3_sublayer_marker_genes
Genes (608): ABCA2 ABCA8 ABHD17B ACER3 ADAMTS4 ADARB2 ADD3 AEBP1 AFMID AGAP1 AGT AGTPBP1 AHNAK AIF1L ALCAM AMER2 AMOTL2 ANKIB1 ANKRD40 ANKRD44 ANLN ANO4 ANP32B ANXA2 AOPEP APBB2 APLNR APOD AQP1 AQP4 ARAP2 ARHGAP1 ARHGAP21 ARID4B ASPA ATG4C ATP10B ATP1A1 B3GAT2 BACE1 BAZ2B BBX BCAS1 BHLHE22 BIN1 BNC2 BOK BSN BTG2 C10orf90 C1R C1orf198 C21orf91 CABP1 CALD1 CARNS1 CAVIN1 CBR1 CCDC88A CCK CCL2 CCN1 CCN2 CCP110 CD22 CD44 CD74 CD81 CD82 CD9 CDC14B CDC42EP1 CDH19 CDK18 CDK19 CDK2AP1 CECR2 CEMIP CENPB CERCAM CERS2 CFL2 CHADL CHD7 CLDN11 CLDND1 CLIC4 CLIP2 CLMN CLSTN2 CLU CMTM5 CNDP1 CNP CNR1 CNTN2 CNTNAP4 COL18A1 COL1A2 COL4A5 COL5A2 COL6A3 COLEC12 COLGALT2 CPLX2 CPM CPNE5 CREB5 CRIP2 CRTAC1 CRYAB CSRP1 CTNNA1 CTNNA3 CTSH CUEDC1 CXCL14 CXXC4 CYP1B1 CYP20A1 CYP27A1 DAAM2 DAPK2 DBI DCLK2 DCN DDRGK1 DENND5A DEPTOR DGKB DIP2B DIRAS2 DLG1 DNM2 DNM3 DOCK1 DOCK10 DOCK4 DOCK5 DPF3 DPY19L1 DPYD DPYSL5 DST DYNC1I2 DYNC1LI2 EDIL3 EEF1A1 EFHD1 EFS EIF5B ELAPOR2 ELMO1 ELOVL1 EMC10 EMP1 ENC1 ENDOD1 ENOSF1 ENPP2 EPB41L2 EPN2 ERBB3 ERBIN ERMN EVA1C EVI2A EXOC6B F3 FA2H FADS1 FAM107B FAM124A FAM13C FAM222A FAM53B FARP2 FAXDC2 FBLN1 FBXL7 FBXO7 FEZ1 FGF1 FGFR2 FHIT FMNL2 FN1 FNBP1 FOLH1 FOS FOSB FREM3 FRMD4B FRMD5 FRYL FTH1 FTL FUT8 GAB1 GAB2 GALNT15 GATM GCLC GFAP GJB1 GJC2 GLDN GLIPR2 GLRA3 GLTP GNAI2 GNG2 GOLGA7 GPM6B GPR37 GPR62 GPRC5B GRAMD2B GRIA4 GSN H3-3B HAPLN2 HEPACAM HHATL HHIP HIP1 HIPK2 HOPX HPCA HS3ST2 HS3ST4 HS6ST3 HSD17B3 HSPA2 IFITM3 IGF2 IL1RAPL1 IL1RAPL2 INSR IQGAP1 ISLR ITGB4 ITGB8 ITPKA ITPKB JAM3 JUNB KANK1 KAT2B KCNH8 KCNJ10 KIAA0930 KIAA1217 KIAA1755 KIF13A KIF13B KIF5B KIF6 KLHL32 KLK6 LAMA2 LAMP1 LAMP2 LAMP5 LANCL1 LDB3 LGI3 LHPP LIMCH1 LIPA LIPE LITAF LMO4 LMTK1 LPAR1 LPGAT1 LPP LRP2 LRRTM4 LTBP1 MAG MAGI2 MAL MAN2A1 MAP2K1 MAP4K4 MAP4K5 MAP7 MARCKSL1 MBNL2 MBP MCL1 MEGF10 MEIS1 MET MID1IP1 MLC1 MOB3B MOBP MSX1 MT2A MTURN MTUS1 MVB12B MXI1 MYL9 MYLK MYO10 MYO18A MYO1D MYO1E MYO6 MYOF MYRF NAALADL2 NACAD NASP NCKAP5 NDRG1 NECTIN3 NEFL NEFM NENF NFASC NFE2L2 NFIA NFIX NGEF NINJ2 NIPAL3 NKAIN2 NKX6-2 NPAS3 NPC1 NPTX1 NR2F2 NR4A1 NR4A2 NR4A3 NREP NRN1 NSMCE2 NTNG2 NXPE3 OLIG1 OLIG2 OPALIN OTUD7B P2RX7 PACS2 PADI2 PAIP2B PAK1 PALM2AKAP2 PAQR6 PAQR8 PCBP4 PCDH9 PCP4 PCP4L1 PCSK6 PDE1C PDE4B PDE8A PHGDH PHLDB1 PHLPP1 PHYHIP PI16 PICALM PIEZO2 PIK3C2B PIP4K2A PKP4 PLA2G4C PLAAT3 PLAUR PLCL1 PLD1 PLEC PLEKHB1 PLEKHG3 PLEKHH1 PLIN3 PLLP PLP1 PLPP2 PLXDC2 PMP2 PMP22 POGZ POLR2F PPM1B PPP1R14A PPP1R16B PPP1R1A PPP2R2B PREX1 PRR18 PRR5L PRRG1 PRUNE2 PSAT1 PSEN1 PSME4 PTBP2 PTGDS PTK2 PTMA PTN PTP4A2 PXK QDPR QKI RAD51B RAP1A RAPGEF5 RASGRP3 RASSF2 RBP7 RBPJ RDX REEP3 RELN RERE RFFL RFTN2 RGCC RGS12 RHOBTB3 RHOG RNASE1 RNF13 RNF130 RNF141 RNF220 RORB RPL13A RPL21 RPL23A RPL27A RPL30 RPL37 RPL39 RPS12 RPS16 RPS19 RPS27 RPS29 RPS6 RRBP1 RTKN S100A6 S100B S1PR5 SALL1 SAMD4A SASH1 SCARB2 SCD SEC14L5 SECISBP2L SELENOP SEMA3B SEMA3E SEMA4D SEMA6A SERINC5 SERPINE1 SERPINE2 SFRP2 SGK1 SGK3 SH3D19 SH3GL3 SH3TC2 SHROOM1 SHROOM4 SHTN1 SIK3 SLAIN1 SLC12A2 SLC16A9 SLC17A7 SLC24A2 SLC25A13 SLC27A1 SLC30A3 SLC31A2 SLC39A11 SLC44A1 SLC48A1 SLC5A11 SLC6A13 SLC7A11 SLC9A9 SLCO1A2 SLCO3A1 SLIT1 SMIM32 SMIM43 SNCA SNCG SNORC SNX22 SNX29 SOX10 SOX8 SPARC SPATA6 SPECC1 SPOCK3 SPP1 SPTLC2 SREBF1 SSH2 SSTR2 ST18 ST6GALNAC3 STMN1 STMN2 STRN SUN2 SVIL SYNGR2 SYNJ2 SYNPR SYT1 SYT4 TANC1 TBC1D12 TBR1 TCF12 TECPR2 TESK2 TF TFEB THY1 TIMP3 TJP2 TMC6 TMC7 TMCC2 TMCC3 TMEM123 TMEM125 TMEM144 TMEM165 TMEM235 TMEM63A TMEM98 TMOD1 TMSB10 TMTC2 TMTC4 TP53INP2 TP53TG5 TPPP3 TPRN TRABD2A TRIM2 TRPS1 TSC22D4 TSHZ2 TSPAN15 TTC9B TTLL11 TTLL7 TTYH2 TULP4 TXNIP UBE2QL1 UBE4B UGT8 UNC5C USP54 UVRAG VAMP3 VCAM1 VCAN VCL VEZF1 VIM VRK2 VWA1 WASF2 WDR20 WIF1 WIPF1 WNK1 WWOX YJEFN3 ZBTB20 ZC3H13 ZCCHC24 ZDHHC20 ZDHHC9 ZEB2 ZFP36 ZFP36L1 ZFYVE16 ZHX2 ZKSCAN1 ZNF536 ZNF608 ZNF609 ZNF638 ZNF652
